Paper: PMC6356765
Source: Rummagene, which extracts columns of genes from supplementary tables. Genes are given as human symbols even where the study used another organism, and not in the table's order.

Column: materials-12-00229.nxml--Formulations
Caption: Nine formulations were prepared (**Table 1**)  Polymer composition of the nine eye drop formulationsF1F2F3F4F5F6F7F8F9
Genes (7): ATP5PF F2 F3 F5 F7 F8 F9
